Paper: PMC6202876
Gene lists read by software from the paper's tables and supplementary files (Rummagene). Names were converted to human gene symbols, whatever the organism studied; row order is not kept.

Column: mmc2.xlsx-Matrix137-Unnamed_3; mmc4.xlsx-Matrix66-Unnamed_3; mmc3.xlsx-Suppl_Tab2-Unnamed_3
Caption: Supplementary material
Genes (987): AARS1, ABI1, ACAA1, ACAA2, ACADM, ACADVL, ACAT1, ACAT2, ACLY, ACO1, ACO2, ACTG1, ACTL6A, ACTN1, ACTN4, ACTR2, ACTR3, ADAR, ADPGK, ADSL, ADSS2, AGA, AGPS, AGTRAP, AHCY, AHSA1, AIF1, AIFM1, AIMP1, AIMP2, AIP, AK1, AK2, AKAP8, AKR1A1, AKR1B1, AKR1C2, AKR1C3, AKT1S1, ALCAM, ALDH2, ALDH9A1, ALDOA, ALDOC, ALYREF, ANP32A, ANP32E, ANPEP, ANXA1, ANXA4, ANXA5, ANXA6, AP1G1, AP3B1, AP3S1, APEH, APEX1, API5, APMAP, APRT, ARCN1, ARHGAP45, ARHGDIA, ARHGDIB, ARHGEF2, ARL6IP5, ARPC1B, ARPC2, ARPC3, ARSA, ASCC1, ATAD3A, ATG3, ATG4B, ATIC, ATP1B3, ATP2A2, ATP5F1A, ATP5F1B, ATP5F1C, ATP5PD, ATP5PO, ATP6V0C, ATP6V1A, ATP6V1B2, ATP6V1E1, ATXN10, ATXN2L, AZU1, B4GALT1, B4GALT3, BAG2, BANF1, BASP1, BAX, BCAP31, BCAS2, BDH1, BID, BOP1, BPNT2, BSG, BST1, BTF3, BUB3, BUD31, BZW2, C1QBP, CA2, CACYBP, CALCOCO2, CALR, CANX, CAP1, CAPG, CAPN1, CAPNS1, CAPRIN1, CAPZA1, CAPZA2, CAT, CBR1, CBX3, CCAR2, CCDC47, CCS, CCT2, CCT3, CCT4, CCT5, CCT6A, CCT7, CCT8, CD276, CDC37, CDC42, CDK6, CDKN2C, CDV3, CELF2, CES1, CFD, CFL1, CHI3L1, CKAP4, CKB, CLEC11A, CLIC1, CLNS1A, CLTC, CMPK1, CNN2, CNPY2, CNPY3, COL6A1, COLGALT1, COMMD9, COPA, COPB1, COPB2, COPE, COPG1, CORO1A, CORO1B, COX4I1, COX6C, CPM, CPNE1, CPSF6, CPSF7, CPT1A, CRELD1, CRELD2, CRKL, CRTAP, CSE1L, CST3, CSTB, CSTF2, CTSA, CTSC, CTSD, CTSG, CTSS, CUTA, CYB5R3, CYC1, CYRIB, CZIB, DBI, DCTN2, DCXR, DDB1, DDX17, DDX21, DDX39A, DDX39B, DDX3X, DDX3Y, DDX46, DDX5, DDX6, DECR1, DEK, DHX15, DHX9, DLD, DMAC1, DNAJA1, DNAJB11, DNAJC10, DNAJC3, DNAJC7, DNM1L, DNPH1, DPF2, DPP3, DPP7, DPY30, DPYSL2, DYNC1H1, DYNC1I2, EARS2, EBNA1BP2, EBP, ECH1, ECHS1, EDC4, EEF1A2, EEF1B2, EEF1D, EEF1G, EEF2, EFTUD2, EGFL7, EIF1, EIF2S1, EIF2S2, EIF3A, EIF3E, EIF3F, EIF3K, EIF3L, EIF4A1, EIF4A3, EIF4G1, EIF4G2, EIF4H, EIF6, ELAVL1, ELOC, ELOVL5, EMC1, EMC10, ENG, ENO1, EPRS1, ERH, ERLIN1, ERLIN2, ERP29, ERP44, ESYT1, ETF1, ETFA, ETFB, EWSR1, EXOSC3, EZR, FABP5, FADD, FAH, FARSA, FASN, FAU, FBL, FBN2, FBP1, FCGR2A, FCGRT, FDPS, FEN1, FERMT3, FH, FKBP2, FKBP4, FKBP8, FLNB, FSCN1, FTL, FUBP1, FUS, FXR1, G3BP1, G6PD, GAA, GALK1, GALNT2, GANAB, GAPDH, GAR1, GART, GAS6, GATD3, GBA1, GBE1, GCLM, GCN1, GDI2, GFER, GIT2, GLA, GLB1, GLMN, GLO1, GLRX3, GLUD1, GM2A, GMFG, GMPS, GNAI2, GNAI3, GNB1, GNL3, GNPTG, GNS, GORASP2, GOT1, GOT2, GPI, GPKOW, GPX1, GRB2, GRHPR, GRSF1, GSN, GSS, GSTK1, GSTP1, GTF3C5, GTPBP1, GYS1, H1-0, H1-3, H1-5, H4C1, HADH, HADHA, HADHB, HAT1, HCFC1, HCLS1, HDGF, HEXB, HGH1, HIBADH, HINT2, HLA-A, HLA-B, HLA-C, HMBS, HMGA1, HMOX2, HNRNPA0, HNRNPA2B1, HNRNPA3, HNRNPAB, HNRNPC, HNRNPD, HNRNPDL, HNRNPF, HNRNPH1, HNRNPH2, HNRNPH3, HNRNPK, HNRNPL, HNRNPM, HNRNPR, HNRNPU, HP1BP3, HSD17B10, HSD17B4, HSDL2, HSP90AA1, HSP90AB1, HSP90B1, HSPA4, HSPA5, HSPA8, HSPA9, HSPB1, HSPD1, HSPE1, HSPH1, HUWE1, HYAL3, HYOU1, IARS2, ICAM1, IDH1, IDH2, IDH3B, IDI1, IGF2BP2, IGFBPL1, IK, ILF2, ILF3, ILK, IMMT, IMPDH2, IPO4, IQGAP1, IRF2BP2, ITGA5, ITGAL, ITGB1, ITGB2, ITPR1, KARS1, KCNAB2, KDM3B, KHDRBS1, KHSRP, KIF5B, KPNA2, KPNB1, LAIR1, LAMC1, LAMP1, LAMTOR1, LAMTOR5, LAP3, LAPTM5, LARP1, LARS1, LASP1, LBR, LCP1, LDHA, LDHB, LEMD2, LEMD3, LGALS1, LILRB4, LMAN1, LMAN2, LMNA, LMNB1, LONP1, LPL, LRPPRC, LRRC47, LRRC59, LRWD1, LSM2, LSM3, LUC7L3, M6PR, MACROH2A1, MAGT1, MAK16, MAN2A1, MAN2B1, MANF, MAP4, MAPK1IP1L, MAPRE1, MARVELD1, MAT2A, MATR3, MBD1, MBD3, MBNL1, MCEMP1, MCM2, MCM3, MCM4, MCM5, MCM6, MCM7, MCTS1, MDH1, MDH2, MFSD2A, MICAL1, MIX23, MLEC, MNDA, MPG, MPI, MRC2, MRPL13, MRPL39, MRPL4, MRPL50, MRPS30, MRTO4, MSN, MSRA, MT-CO2, MTA2, MTCH2, MTHFD1, MTHFD2, MTPN, MYADM, MYDGF, MYEF2, MYH9, MYL6, MYO1F, NACA, NAGA, NAP1L1, NAP1L4, NAPRT, NARS1, NASP, NAT10, NCSTN, NDC1, NDUFA11, NDUFA5, NDUFA8, NDUFB10, NDUFB7, NDUFS1, NDUFV1, NEK9, NEU1, NFYA, NHP2, NIFK, NNT, NOMO2, NONO, NOP56, NOP58, NPC2, NPM1, NPM3, NSDHL, NSF, NSUN2, NTPCR, NUBP2, NUCB1, NUCLEOLIN, NUP155, NUP210, NUP35, NUP50, OCIAD1, OLA1, OS9, OXCT1, P3H1, P4HA1, P4HB, PA2G4, PABPC1, PABPC4, PABPN1, PAFAH1B3, PAICS, PAK2, PARK7, PARP1, PCBP1, PCBP2, PCMT1, PCNA, PDCD2L, PDCD4, PDCD6IP, PDHA1, PDHB, PDIA3, PDIA4, PDIA5, PDIA6, PDLIM7, PDS5A, PDXK, PEBP1, PECAM1, PFKL, PFN1, PGAM1, PGD, PGK1, PGLS, PGM2, PGRMC1, PGRMC2, PHB1, PHB2, PHGDH, PHIP, PHPT1, PICALM, PIGT, PIN1, PKM, PLD3, PLD4, PLEKHA5, PLIN3, PLOD1, PLOD3, PLXNB2, PMPCA, PNP, POFUT1, POGLUT3, POLD1, POLE3, POLR1C, POLR2H, POMK, PPA1, PPA2, PPIA, PPIB, PPIF, PPM1G, PPP1CC, PPP1R7, PPP2R1A, PPP6C, PPT1, PRDX1, PRDX2, PRDX3, PRDX4, PRDX5, PRDX6, PREP, PRKAR2A, PRKCD, PRKCSH, PRKDC, PRPF19, PRPF31, PRPF40A, PRPF8, PRTN3, PSMA1, PSMA2, PSMA3, PSMA5, PSMA6, PSMB1, PSMB10, PSMB2, PSMB3, PSMB4, PSMC1, PSMC2, PSMC3, PSMC4, PSMC5, PSMC6, PSMD14, PSMD2, PSMD3, PSMD4, PSMD6, PSME1, PSME2, PSME3, PSPC1, PTBP1, PTGES2, PTGR1, PTPN1, PTPRF, PTTG1IP, PTX3, PUF60, PURA, PUS1, PYCARD, PYCR2, QKI, QSOX1, RAB10, RAB1A, RAB21, RAB2A, RAB7A, RAC2, RACK1, RAD23B, RAN, RANBP1, RANBP3, RBBP4, RBBP7, RBM3, RBM39, RBM4, RBM42, RBM8A, RCC1, RCSD1, RDH13, REXO2, RHOA, RHOG, RING1, RNASE2, RNASEH2A, RNASET2, RNH1, RNPEP, RO60, RPF2, RPL10, RPL10A, RPL11, RPL12, RPL13, RPL14, RPL18, RPL19, RPL21, RPL23, RPL24, RPL27, RPL27A, RPL28, RPL3, RPL31, RPL32, RPL35, RPL36, RPL38, RPL4, RPL5, RPL6, RPL7, RPL7A, RPL8, RPL9, RPLP2, RPN1, RPN2, RPS12, RPS13, RPS14, RPS16, RPS17, RPS18, RPS19, RPS2, RPS28, RPS3, RPS3A, RPS4X, RPS5, RPS6, RPS7, RPS8, RPS9, RPSA, RRS1, RSL1D1, RTCB, RTN4, RUNX1, RUVBL1, RUVBL2, S100A11, S100A9, SAE1, SAFB, SAMHD1, SATB1, SCAMP3, SCARB1, SCARB2, SCLY, SCO2, SDCBP, SDF2, SDF2L1, SDHA, SEC16A, SEC22B, SEC23B, SEC31A, SERPINB8, SERPINH1, SF1, SF3A1, SF3A3, SF3B1, SF3B2, SF3B3, SFPQ, SFXN1, SFXN3, SH3BGRL3, SH3BP1, SHARPIN, SHMT2, SKP1, SLC1A5, SLC25A3, SLC25A5, SLC3A2, SLIRP, SMAP2, SMC2, SND1, SNRNP200, SNRNP70, SNRPA, SNRPA1, SNRPC, SNRPD1, SNRPD2, SNRPE, SNRPF, SNW1, SNX5, SOD1, SORD, SPCS2, SPR, SQOR, SQSTM1, SRP14, SRP54, SRPRA, SRPRB, SRRM2, SRSF1, SRSF2, SRSF3, SRSF7, SSB, SSR3, SSR4, SSRP1, STAT1, STING1, STIP1, STK26, STMN1, STOM, STOML2, STXBP2, SUB1, SUCLG1, SUGT1, SUMF2, SUN2, SUPT16H, SURF4, SYK, SYNCRIP, TAGLN2, TAPBP, TARDBP, TAX1BP1, TBCA, TBCB, TBCE, TCEA1, TCP1, TFG, TGFB1, THOP1, THRAP3, TIMM10B, TIMM13, TIMM22, TIMM44, TIMM9, TK1, TKT, TLN1, TMED10, TMED2, TMED4, TMED9, TMEM126A, TMPO, TMX2, TOLLIP, TOMM22, TOMM34, TOMM40, TOR1A, TOR1AIP1, TOR2A, TPBG, TPD52L2, TPI1, TPP1, TPR, TPT1, TRA2A, TRA2B, TRAF3IP3, TRAP1, TRIM28, TRIP6, TRMT1, TST, TTLL12, TUBA1B, TUBA4A, TUBB, TUBB3, TUBB4B, TUBB6, TUFM, TWF2, TWSG1, TXN, TXNDC12, TXNDC5, TXNL1, TXNRD1, TYMS, TYROBP, U2AF2, UBA1, UBA2, UBA7, UBAP2L, UBE2C, UBE2G1, UBE2G2, UBE2K, UBE2L3, UBE2N, UBE2S, UBE2T, UBQLN1, UBXN1, UCHL5, UFM1, UGGT1, UGP2, UPF1, UQCRC1, UQCRC2, UQCRFS1, UQCRH, USF1, USP14, USP5, VAMP7, VAMP8, VAPA, VAPB, VARS1, VASP, VAT1, VBP1, VCL, VCP, VDAC1, VDAC2, VIM, VLDLR, VTA1, WARS1, WDR1, XRCC5, XRCC6, XRN2, YARS1, YBX1, YWHAB, YWHAE, YWHAH, YWHAZ, ZC3HAV1, ZMPSTE24, ZNF207, ZYX
